Paper: PMC12654282
Gene lists read by software from the paper's tables and supplementary files (Rummagene). Names were converted to human gene symbols, whatever the organism studied; row order is not kept.

Column: medicina-61-02010.nxml-Table_2-Marker
Genes (7): AFP BRD2 MUC16 OCA2 PLOD1 PRL TBXT
